Paper: PMC11850739
Source: Rummagene, which extracts columns of genes from supplementary tables. Genes are given as human symbols even where the study used another organism, and not in the table's order.

Column: main.nxml-Table_1-Gene_name
Genes (8): F7 GAPDH GPX1 IFT74 OMG PIEZO1 SKAP1 VTN

Column: main.nxml-Table_2-No
Genes (34): ADIRF BCAT1 CAPNS1 CELA3B CLPS CPA1 CPA2 CPB1 CTRB1 CTRC EEF1A2 F7 GCG GUCY2C HSPD1 IAPP INS LAG3 LY6H NUPR1 PIAS4 PLA2G1B PLCB1 PLCE1 PNLIP PNLIPRP1 PNLIPRP2 PRSS1 PRSS2 REG1B REG3A SKAP1 ST6GALNAC5 VTN

Column: main.nxml-Table_3-Gene_Name
Genes (16): AMY2A CELA3B CLPS CPA1 CPA2 CPB1 CTRB1 CTRC GCG INS PLA2G1B PNLIP PNLIPRP1 PRSS1 REG1B REG3A
